Paper: PMC4933361
Gene lists read by software from the paper's tables and supplementary files (Rummagene). Names were converted to human gene symbols, whatever the organism studied; row order is not kept.

Column: pone.0157997.s004.xlsx-Sheet1-Gene_Symbol; pone.0157997.s005.xlsx-Sheet1-Gene_Symbol
Caption: compared to vehicle-treated controls. All gene expression results following E2 exposure are included in **S4 Table**  Monolayer MCF-7 cultures have altered gene expression following 8 hours of exposure to 1nM estradiol.Positive fold change indicates increased expression, relative to vehicle-treated controls.(XLSX)  Click here for additional data file
Genes (77): KRT19, CDH2, GJA1, KRT18, SNAI1, BCL2L2, WNT5A, ENPP2, MUC1, MAPK1, CST6, MAPK3, GREB1, CDH1, BAD, GPER1, AR, MMP9, MYBL2, MAPK8, NOTCH2, APOD, CCNE1, CDKN1A, WNT4, ITGB1, CTSD, BRCA1, CYP1A1, VEGFA, CYP19A1, MFGE8, AREG, BCL2, CLDN1, AHR, CTNNB1, BMP4, BMP7, IGF1R, TWIST1, CCND2, BCAR1, BRCA2, IGFBP4, CASP3, SNAI2, TGFB3, GATA3, CCN5, VIM, AKT1, BDNF, TJP2, PGR, ESRRA, XBP1, FOS, BCL2L1, ESR1, TJP1, LTF, TFF1, FN1, CST5, CCND1, OCLN, LRRC15, MYC, KRT8, ERBB2, LAMA5, TGFA, BAX, CCNA1, NOTCH1, PDZK1

Column: pone.0157997.s007.xlsx-Sheet1-Gene_Symbol; pone.0157997.s006.xlsx-Sheet1-Gene_Symbol
Caption: (ITGA1) was significantly decreased in E2-treated microtissues. Complete gene expression results are reported in **S7 Table**  Complete gene expression results for MCF-7 microtissues exposed to 1nM estradiol for 24 hours.Fold change relative to vehicle-treated controls.(XLSX)  Click here for additional data file
Genes (87): CST6, IGF1R, CCNE1, LALBA, AHR, CLDN1, PTGS2, GPER1, PDZK1, BRCA1, BAX, BCAR1, SNAI1, IGF1, IGFBP4, MYC, NOTCH2, GREB1, CDKN1A, ESRRB, ESRRA, BCL2L2, MMP9, BMP7, OCLN, BAD, GJA1, KRT8, APOD, ESR2, CCNA1, KRT14, VEGFA, AR, MMP2, ESRRG, CTNNB1, ITGA1, TFF1, CASP1, MFGE8, TJP1, CYP19A1, TGFA, CYP1A1, BCL2L1, PGR, ERBB2, CCND2, KRT19, MAPK1, ESR1, LTF, NOTCH1, CCND1, CDH1, FN1, KRT18, TGFB3, AKT1, LRRC15, TWIST1, KRT5, MAPK8, BRCA2, CASP3, CST5, VIM, CTSD, SNAI2, BCL2, MYBL2, XBP1, MUC1, WNT4, ITGB1, FOS, BMP4, MAPK3, WNT5A, TJP2, BDNF, AREG, LAMA5, CCN5, GATA3, CDH2

Column: pone.0157997.s001.xls-Sheet1-Unnamed_0
Caption: proliferation, tumor progression and epithelial to mesenchymal transition as well as 5 housekeeping genes (**S1 Table**)  Genes included on custom PCR array.(XLS)  Click here for additional data file
Genes (88): CDK2, KRT18, LRRC15, VIM, AHR, ESR2, CCNE1, NOTCH1, CASP1, CTNNB1, AREG, CLDN1, MMP2, CYP19A1, KRT14, IGF1R, BMP4, BAD, BCL2L1, BCAR1, LTF, TGFA, KRT5, GREB1, ESRRA, IGFBP4, ESRRG, GPER1, TWIST1, IGF1, SNAI1, OCLN, MFGE8, WNT5A, FOS, PTGS2, TJP1, CCNA1, GJA1, CTSD, NOTCH2, ITGB1, CST6, AR, MAPK3, CCN5, ITGA1, FN1, WNT4, TGFB3, BCL2L2, CASP3, BAX, GATA3, CYP1A1, CST5, LAMA5, ENPP2, BRCA1, PGR, MYC, CCND1, AKT1, BRCA2, BDNF, TJP2, PDZK1, TFF1, MUC1, KRT8, LALBA, ERBB2, MYBL2, MAPK1, CDKN1A, KRT19, MAPK8, CDH2, ESR1, CDH1, BCL2, XBP1, SNAI2, CCND2, MMP9, APOD, ESRRB, VEGFA

Column: pone.0157997.s003.xlsx-Sheet1-Gene_Symbol; pone.0157997.s002.xlsx-Sheet1-Gene_Symbol
Caption: MMTV integration site family member 5A (WNT5A). All gene expression results are reported in **S3 Table**  MCF-7 microtissues exposed to 1nM estradiol for 4 hours demonstrate alterations in gene expression.Positive fold change indicates increased expression, values compared to time-matched, vehicle-treated controls.(XLSX)  Click here for additional data file
Genes (71): BCAR1, MMP9, BAD, BAX, VIM, OCLN, ERBB2, MYC, MAPK8, SNAI1, MYBL2, ESRRA, TWIST1, BRCA1, NOTCH2, CTSD, TJP1, MFGE8, CLDN1, FOS, BRCA2, BMP4, CYP1A1, BCL2L1, BCL2L2, TFF1, TJP2, APOD, IGF1R, BMP7, XBP1, MAPK1, LAMA5, SNAI2, ESRRG, AKT1, CDKN1A, CCND1, CYP19A1, ESR1, WNT5A, PDZK1, BCL2, CTNNB1, MUC1, AR, WNT4, CCN5, GATA3, CCNE1, IGFBP4, GREB1, PGR, AREG, TGFB3, CDH1, GPER1, NOTCH1, KRT18, CCND2, TGFA, KRT8, FN1, CCNA1, CST6, CASP3, MAPK3, ITGB1, VEGFA, AHR, KRT19
